Paper: PMC10294964
Gene lists read by software from the paper's tables and supplementary files (Rummagene). Names were converted to human gene symbols, whatever the organism studied; row order is not kept.

Column: biology-12-00888.pdf-1-Unnamed_0
Genes (16): SOX1 HNF4A MIXL1 TBXT PAX6 POU5F1 GATA4 SOX17 SOX2 GAPDH NES AFP ACTA2 HAND1 KLF4 TUBB3
